Source: Rummagene, which extracts columns of genes from supplementary tables. Genes are given as human symbols even where the study used another organism, and not in the table's order.

Genes (7): BRCA1 BRCA2 BRIP1 PTEN RAD50 RAD51C XRCC2
Column: CAS-112-1310-s002.xlsx-Table_S1A-Table_S1A_Somatic_BRCAness-causing_events_and_clinicopathologicalal_features
Caption: tumors showed low BRCAness probability and were not identified as the triple‐negative subtype (Table **S1**)  Table S1  Click here for additional data file

Genes (7): ATM BARD1 FANCM PALB2 RAD51B RAD51C XRCC2
Column: CAS-112-1310-s002.xlsx-Table_S1B-Table_S1B_Germline_BRCAness-causing_events_and_clinicopathological_features
Caption: tumors showed low BRCAness probability and were not identified as the triple‐negative subtype (Table **S1**)  Table S1  Click here for additional data file

Genes (17): ABRAXAS1 ATM BLM BRCA1 BRCA2 BRIP1 CHEK2 FANCC FANCM MRE11 NBN PALB2 PTEN RAD50 RAD51B RAD51D RECQL
Column: CAS-112-1310-s003.xlsx-Table_S2-Unnamed_1
Caption: in both BRCAnesshigh and BRCAnesslow tumor classes, and, instead, were assigned as “conflicting” (Table **S2**)  Table S2  Click here for additional data file

Paper: PMC7935793
